Gene lists read by software from the paper's tables and supplementary files (Rummagene). Names were converted to human gene symbols, whatever the organism studied; row order is not kept.

Genes (7): SIRT2 SIRT7 SIRT6 SIRT5 SIRT3 SIRT1 SIRT4
Column: ijms-22-00630.nxml--Sirtuins
Caption: of increasing interest of many research teams due to their various functions described in **Table 3**  The most important known SIRT modulatorsSIRT1SIRT2SIRT3SIRT4SIRT5SIRT6

Genes (6): SIRT3 SIRT2 SIRT4 SIRT5 SIRT1 SIRT6
Column: ijms-22-00630.nxml--Human_Sirtuins
Caption: of increasing interest of many research teams due to their various functions described in **Table 3**  The most important known SIRT modulatorsSIRT1SIRT2SIRT3SIRT4SIRT5SIRT6

Paper: PMC7827102
